Paper: PMC13526318
Source: Rummagene, which extracts columns of genes from supplementary tables. Genes are given as human symbols even where the study used another organism, and not in the table's order.

Column: NIHMS2202609-supplement-Supplementary_Information.pdf-2-Unnamed_1; 41551_2026_1712_MOESM1_ESM.pdf-2-Unnamed_1
Genes (12): ABCC9, ANPEP, ATP13A5, CD248, CLDN10, CLDN2, CLDN23, CLDN5, FZD4, IGF2, TBP, TJP1
